Gene lists read by software from the paper's tables and supplementary files (Rummagene). Names were converted to human gene symbols, whatever the organism studied; row order is not kept.

Genes (10): ACTB BCL2 CASP3 CASP8 CASP9 GAPDH MMP2 MMP9 TIMP1 TIMP2
Column: ao3c04443.nxml--Unnamed_0
Caption: and combinations are taken as per Table 3. The gene-specific primers used are from **Table 2**  Gene-Specific Primers Used for qPCR Analysis of Genes Related to Apoptosis and MigrationprimersTIMP1TIMP2MMP2MMP9Bcl-2BaxCASP3CASP8CASP9GAPDHACTB

Paper: PMC10633856
